Source: Rummagene, which extracts columns of genes from supplementary tables. Genes are given as human symbols even where the study used another organism, and not in the table's order.

Genes (10): ABCF3, GSTM3, NQO1, G6PD, ABCF2, ACAA1, PRDX2, ABCF1, PRDX1, ABCD2
Column: kfv136.nxml--HepG2
Caption: even in freshly isolated hepatocytes. There were some notable exceptions to this however (see **Table 3**)  Expression of key DMETs in HepG2, Upcyte, and HepaRG Cells Relative to cPHHsOverexpressed (>150%)CYP3A4GSTO1ABCF16PGD

Genes (6): ABCF3, ABCF2, G6PD, ABCF1, ABCD2, NAT10
Column: kfv136.nxml--HepaRG

Genes (14): GSTM3, MGST3, SULT2A1, ABCE1, GPX1, ABCB7, GSTK1, CYP3A5, GSTT1, ABCF3, TERT, NAT10, TPMT, ABCD2
Column: kfv136.nxml--Unnamed_4

Paper: PMC4583060
